Paper: PMC4553116
Source: Rummagene, which extracts columns of genes from supplementary tables. Genes are given as human symbols even where the study used another organism, and not in the table's order.

Column: v1.xml-Table_1-Symbol
Genes (12): S100A9, RHEB, MAP2K2, PTMS, DEFA3, CDH1, GAB1, S100A8, S100A12, CMAS, LYZ, RNASE2

Column: v1.xml-Table_2-Symbol
Genes (7): LYZ, APOBEC3C, C1D, TIMM23, CHMP5, PCMTD2, S100A12
